Paper: PMC13777706
Gene lists read by software from the paper's tables and supplementary files (Rummagene). Names were converted to human gene symbols, whatever the organism studied; row order is not kept.

Column: Table1.pdf-2-Athlete
Genes (11): RPS25, RPS20, RPS18, RPS13, RPS17, RPS23, RPS24, RPS16, RPS21, RPS19, RPS15

Column: Table1.pdf-8-Athlete
Genes (10): RPS18, RPS17, RPS23, RPS20, RPS24, RPS25, RPS16, RPS15, RPS19, RPS21
